Paper: PMC4839647
Source: Rummagene, which extracts columns of genes from supplementary tables. Genes are given as human symbols even where the study used another organism, and not in the table's order.

Column: pone.0153727.s004.xlsx-Sheet1-Unnamed_0
Caption: fold change are presented in Figures A and B in S3 File and in **S4 File**  Extended gene analysis table.Table of gene p-values, fold changes and gene ranks for the genes analyzed.(XLSX)  Click here for additional data file
Genes (27): ACO2 MSMB SUCLG1 ODC1 KLK3 SMS CS GSTP1 SUCLA2 MYC ERG ACACA AMD1 HPN ACO1 FASN SAT1 SMOX SDHC SUCLG2 AMACR SRM ACACB SDHA ACLY SDHD SDHB
